Paper: PMC7428879
Gene lists read by software from the paper's tables and supplementary files (Rummagene). Names were converted to human gene symbols, whatever the organism studied; row order is not kept.

Column: BN2020-2846046.nxml--Participants
Caption: **Table 1**  Demographic and clinical data of the thirty-six participantsS1S2S3S4S5S6S7S8S9S10S11S12S13S14S15S16S17S18S19S20S21S22S23S24S25S26S27S28S29S30S31S32S33S34S35S36
Genes (19): FAU, HTR1E, PSMD1, RPS13, RPS15, RPS16, RPS17, RPS18, RPS19, RPS20, RPS21, RPS23, RPS24, RPS25, RPS26, RPS27, RPS28, RPS29, RPS5
